Paper: PMC9713825
Gene lists read by software from the paper's tables and supplementary files (Rummagene). Names were converted to human gene symbols, whatever the organism studied; row order is not kept.

Column: Table_1.xlsx-Sheet1-Unnamed_1
Caption: 6D . The intersection genes include RALBP1, EXOC2, EXOC8, PLD1, MYO1C and EXOC4 ( **Supplementary Table 1**)  Genes that interact with RALA in three different databases  Click here for additional data file
Genes (12): CCND1, EXOC1, NIPSNAP2, ATP5PF, RASSF5, FBH1, EXOC6B, REPS2, EXOC7, RAB8B, EXOC5, REPS1

Column: Table_1.xlsx-Sheet1-Unnamed_2
Genes (34): CORO1C, PMAIP1, CDC42, ANLN, UBQLN1, HDDC2, FBH1, RHOJ, ATP5PF, ANKRD13A, HDAC6, PPFIBP1, TPM1, TMBIM6, EMC1, OXSM, MYC, NPC1, SLC16A1, BTBD2, NIPSNAP2, TMOD3, CALM3, BTBD1, ACTB, RHOB, PRKAR2B, KIF14, RHOC, ANKRD13D, LGALS9, MMGT1, LAMP2, RHOA

Column: Table_1.xlsx-Sheet1-Unnamed_5
Genes (72): SMAD4, PPP2CA, ELAVL1, HADHB, NONO, MARCKSL1, VPS4B, ARF6, CEP55, FLNA, USP33, MYH9, RBMXL2, MPV17, NRAS, FLNB, MCM5, RHOF, CXCR4, ZNHIT3, NOS1AP, KIAA2013, INTS7, ATP6AP2, HRAS, LIMA1, BIRC3, NDUFS6, RGL2, ARF1, HSPB1, ESR2, PLEKHA2, CYB5R3, PLCD1, MYO1G, FAM3C, SLC25A41, LAMTOR3, HNRNPL, ZBTB10, AKR7A2, USP14, MSLN, RAB34, PRNP, NTRK1, ILF3, SMC3, MYH10, LSM2, DNAJB11, HSCB, TSC2, EXOC3, CNKSR2, TRIM25, DDN, CCDC8, CALM1, CUL7, GLS2, RALGPS1, RGL4, CTCF, PPP2R1B, GPT, CALM2, AP4M1, ABCE1, PIH1D2, KRAS

Column: Table_1.xlsx-Sheet1-Unnamed_6
Genes (6): EXOC4, EXOC8, PLD1, EXOC2, MYO1C, RALBP1
